Source: Rummagene, which extracts columns of genes from supplementary tables. Genes are given as human symbols even where the study used another organism, and not in the table's order.

Genes (5): GATA3 RET MYCN ASCL1 LMO1
Column: 41467_2019_13515_MOESM5_ESM.xlsx-Supplementary_Data_3-Supplementary_Data_3_shRNA_sequences
Caption: and EcoR I digestion site. Each individual shRNA vector (500 ng) was co-transfected into 29**3**  Supplementary Data 3

Genes (952): FECH MANEA RAF1 PAK2 GNAZ CNTFR BEX2 N4BP2 DTD2 NT5DC1 TMEM123 RBFA PTK7 ARL2BP TMEM50B CUEDC1 TIMCC PRELID1 GREB1L PDHX MGAT4B PIK3C2A RNF144A SAMD11 COMMD10 STRAP MARCHF2 SLC44A5 SHC3 KLF15 SOAT1 RRAGD PLK2 BMP7 TGFBR1 TTLL12 TMEM135 AKAP9 ZNF598 IFT172 ABLIM1 STK38L NPTN SETD7 ATP6V0E1 SLC30A1 ACTR1A NDUFB4 GLRX2 TMT1A MZT1 DNASE1 LOXL1 FPGS BICD2 CPLANE1 ARL6IP1 IPO8 ID3 CIB2 HAX1 MRPS27 RAPGEF4 BAMBI RPP25 SENP2 GTF2F1 DTX3 C4orf46 ANKRD13A CTSH ANKRD28 FHL1 MXD4 ZNRF2 PDCD7 ABCA3 ELAVL3 LTV1 SCG3 SEZ6L2 TLE3 TUB HMGN2 SEC24D TLCD3B TNNT1 ALDOA TTC5 ID2 FAM3C LPCAT1 ZNF844 SLAIN2 SLC25A24 SIKE1 LSM6 ORC3 CPNE2 SST ACOT7 TMX1 ZC3H11A LMO1 ITGAV PCBD1 CDC42SE2 SAR1A DIPK1B RNF207 VPS54 KIF21A NMB DUSP10 CPD PEX26 SYAP1 SEZ6 TNPO1 TOM1L1 PRRT4 TTC8 LRRC8D LAPTM4B DTNBP1 AKR1C1 ARID3A YARS1 ZC3H15 GNAI3 B3GALT6 GATA2 SLC18A3 ZNF664 FNDC3A ATPSCKMT TEF RYK BMPR1A MICALL1 CCDC78 MEST FHIP2A OIP5 APLP2 CUL3 MTA2 METTL16 ZBED4 NOLC1 ADAMTS9 BLOC1S2 NPM1 IFIT5 REPS1 APH1A DOC2B NEFL NUDT11 RPL39L TESC CAND2 MED30 SLC18A2 KDELR2 ADCYAP1R1 CHST2 IRAK1 CARD9 GRINA CDH2 RAB39A FRYL LANCL2 BLTP2 RAB37 ASAP1 GREB1 PRDX6 SNAP25 SLC41A3 TOMM34 HMOX1 ARVCF MAB21L2 POLR3GL C19orf25 FAM171B RNF112 NEDD4 GAP43 RAB5C MFAP2 NME1 PEX2 SERP1 HMGB3 PHGDH ENGASE METTL2B GALNT6 RAD54L2 ASAP2 CAMK1 CEP55 DPP9 LBR SPSB4 CILK1 TMEM107 GRIA4 USP40 MFSD1 UBE2S CPNE3 SMARCD3 TLE1 C11orf96 STK17B SH3BGRL3 PBX2 RNF185 ATP9A SOX4 ZNF528 H2BC11 UBE2V2 HBP1 G3BP2 SLC25A33 GNB1L COPZ1 SCOC CCND1 PXDN BCAS3 LBH PSIP1 ELMOD2 PDLIM4 SMYD5 EIF5A BLOC1S6 LSM14B CYP20A1 TMSB15A TRIM23 OSTM1 TYW3 RIMS3 CTNNAL1 MRS2 SLC30A9 APOO GFRA2 GNA12 TAPBP POLE3 RAB3B ARHGEF10L HOXD13 GRIK3 KLHL24 B3GALNT2 TPM4 MAP2 MAP2K6 ADRA2C RPS27L COL4A1 ICMT JKAMP ECI1 ASCC1 CDK5R1 VAT1 GALNT10 CLSTN2 GNAI2 NFE2L3 UBXN6 GDE1 GGPS1 FAM89A ANTXR1 EPB41 SDC1 JOSD1 GNG11 ORC2 MAPK14 R3HDM4 AHNAK PIK3R2 RET CGN DHRS7 DYNLT2B GDI2 YEATS4 RNF145 SUPT6H ZFPM2 RBCK1 NCR3LG1 CDK2AP1 STAT3 AP2M1 LIMK1 DPP6 SDE2 CAMTA1 ALPL PLOD2 COL18A1 ABHD14A OXSM GNG10 VPS26B NBN NSG2 ELOVL2 ZNF329 BLTP1 LRRC8B DENND5B FAM171A2 IRGQ EBF3 TMEM245 ZNF569 MTCH1 THYN1 RAB12 CLPB OSGIN2 EIF4B CREBL2 ANK2 FAM169A ANKRD40 TTC28 CXorf38 RAPGEF1 ICA1 EYA1 LIN52 CCDC167 ZCRB1 UBE2C CDKN1A SLC7A5 ARPC1B MCUR1 YJU2 ACOT2 PLCD4 CZIB DYNC1H1 C2orf69 CC2D2A KCNH2 UBE2K PEBP1 SEC31A IER3IP1 NAP1L1 VPS72 CHRNB4 PALLD CUX2 TFB2M SOX12 PLEKHA6 RAB2B TMEM181 PEF1 CBFB VDAC3 AZIN1 GOLGB1 VTI1B CDK8 MYO1C CAT CD2AP EML6 JUND GNPDA1 KPNA3 PGAM1 FKBP4 SSR3 FTH1 ABCB1 BBS10 ZNF256 NEFH FAM171A1 CD9 BTG3 STMN2 AP2S1 PLEKHG5 CDKN3 ABCD3 WBP2 KREMEN1 NBAS CALM1 CABLES2 MAP7D2 ELAVL2 TAF7 H2BC18 GLRX SRXN1 TMEM106C CAMK1D SLC39A10 TNS3 PHKB AIP PSMD10 MTDH SLC25A12 LZTS1 PAFAH1B3 GPC3 CCDC80 PIK3IP1 MIEN1 DUSP11 CITED2 ZNF551 UNC13A TP53I3 PTCH2 GNG5 GSTP1 VANGL2 PRRX2 UNC13B PMP22 ZAR1 TBC1D4 SEPTIN7 TUBB2B CCDC181 TCEAL3 ZNF106 PXMP2 HLA-A EXD2 PIAS3 TAF4B TRIM71 LMO4 MALSU1 SLIT3 RCBTB1 SLC4A8 TCTN2 SH3RF1 TDG PRCP ICAM2 VSTM2L CNN2 DHCR7 CYB5R1 MAML3 ZNF880 TSPAN18 E2F5 HK2 CHGA TRAPPC1 AKAP12 ZNF644 SFXN4 ZBTB37 SIRT1 PRCD ROCK1 UBE2D4 H2BC14 RASA1 USP13 USP10 AKT1S1 GALNT11 MTUS2 ATG16L2 SHISA5 PMF1 FOXN3 PLEKHA5 COCH MLF1 H2AX SUCO TTC7B YARS2 CPNE8 TM2D1 BIRC5 HSDL1 TP53I13 SLC8A3 ITGA1 SUPT4H1 LAMB2 THOC7 RUFY3 COMT ACTL6B PGD SYT2 FOXK2 RPL22L1 UBE2Q2 PNO1 ZNF704 NCALD LIMCH1 BAHD1 MAP2K1 THEM6 DDX21 TRIM25 MCM5 TMEM64 ASF1B TXNDC12 IL6ST SHD GTF2H3 MCC SMARCC2 TAS2R31 PYGB RND3 TBX2 PPIL1 AP4E1 HOXC4 ZBED6 TCEAL7 CDC5L PTPN13 IGDCC3 HSPA9 LAP3 ARHGAP1 PACSIN3 PTP4A3 STRA6 SNAP29 SDCBP G3BP1 SLC6A6 TWIST1 PSMD9 HAND1 JUN DCUN1D1 UNC5B TCEA2 FXYD6 PDE10A ADAMTS19 TRIM2 TMEM219 RPS6KL1 ASPHD1 TFRC ACTB CHRM1 AMOTL1 GALE RBMS3 GRPEL2 NRARP NUDT1 MKRN1 ZCCHC14 USP33 YPEL1 TP53 PYURF SPARC EFCAB14 TRAK2 GLCE ARFGEF1 SCCPDH SPAST POGLUT2 KIAA0930 ADAMTS2 PLD6 CTNNB1 THY1 RPS6KA2 SMCO4 NSMAF LRRC57 ARPC1A ALDOC RGS4 PPT2 FOXN2 ADIPOR1 PAQR8 RNF130 LIFR PRIM1 MEAK7 ITPK1 H2AC16 CKB MPHOSPH9 HDAC3 ENDOG DHODH ZNF354C PRSS12 GPT2 BOLA3 SEC22B MKI67 CHST8 APLP1 LDHA PDHA1 ESD ZNF134 DCK ACTR2 KIF3B PDCL SUMF2 TMED5 CREG1 ITCH HIP1 SEC14L1 SMAD2 GPC6 PDXP TMED10 SCPEP1 VAMP3 RFTN1 CORO1B ADAMTS17 RAP1B GLCCI1 ZNF776 SRSF8 AACS OST4 LMAN1 HDDC2 CTSL BNIP3L TXNDC15 GPX4 ATCAY SIAH2 ASCL1 TAS2R19 PFN1 YES1 PSMA5 ZC3H12C TCTN3 LARS1 UBE4A DHDDS TMEM167A TOP1MT SCD PEX1 EI24 BEGAIN LTA4H MTCL2 HSD17B11 TATDN3 CSNK1G2 SESN3 PCBD2 VPS8 RNASET2 CYFIP2 VPS33A POLR3G GPN3 MEX3D LYN BCAP31 ACBD7 MACROH2A2 PDPR HDLBP PHKA1 ATP5MC1 SYT1 RSL24D1 LIME1 WDFY1 CPE ZNF426 ENO2 SAMM50 DIS3 TSTD2 SLC30A7 PSAT1 DOCK10 SSH2 SLC49A4 MXRA7 WDR11 INSM2 DNLZ MLEC EPN1 RAC1 EID1 MRPL24 MCF2L HSPD1 DCP2 MID1IP1 SIK2 ESYT2 MAPKAPK3 SKP2 PM20D2 SERINC1 DKK1 SLC39A6 NCAPH ENO1 ACSL4 BMI1 NEDD9 TSPAN11 ZNF260 RPL41 MAF1 EPHB3 CHST11 TMEM209 PTPN9 SLC7A2 TNFAIP1 TAGLN2 SRGAP2 SYT4 DEK EIF4EBP2 CIC TTC9C ZIK1 BASP1 XPR1 TRAPPC13 TM7SF3 LAMP5 UBE2M REEP5 PRMT6 RNF157 ZNF92 PLXNA2 HTR3A H2AZ1 CBR4 TPM1 ARHGAP42 FMOD FAM220A TNFRSF21 PAPSS1 SERBP1 VPS36 CLTC SMS RWDD1 ZSCAN18 RBM22 SERINC3 C19orf53 FRRS1 CDK5 SLC25A10 PAGE5 BRSK1 NDC1 NAGA HLTF VAT1L PIM3 MICU2 ANKRD52 TEX19 SUN2 GEM AP2B1 MAT2B ATRAID USP46 HSPB1 MTMR2 CPVL DNAJC1 SERPINF1 RNF167 LAPTM4A EFNA3 AP3S1 GNB4 DCTPP1 RMDN3 FAM167A SCHIP1 UBE2T PDZRN3 PHTF2 TMOD2 DSG2 DOK4 PPP1R16B TEX2 MRPL41 AGO2 NCBP2 FTO RANGAP1 ZFYVE16 CORO1A NCAN MAP1B RAB7A UBFD1 LSM12 FAM229B MKNK2 CCSAP KCNQ2 YWHAG ENHO TEX15 SPIN1 ISOC1 WRNIP1 FAF1 FAM117B NETO2 CDKN2C MFAP3 ANKRD46 COPA GNA13 SLC8A1 NUP155 TPP2 STAT5B PNMA1 NAB2 GFRA1 DCAF7 CAPN2 CYB561 BCHE IARS2 OAZ1 PPIB TSPAN4 RTF1 SGCB BORA AMMECR1 CTXN1 PSME2 RNASEH2C SLK NME3 PAGE1 ZBED11 SPOP TUBB2A MPP2 CARTPT EPAS1 CDC50A C6orf62 GLUD1 UBE2D3 KIF5C PNP FDX2 CENPA ADAM9 MRPS18B SIPA1L2 SLC38A2 PIM1 YBX1 SNX7 ALG1 UFM1 CLIP4 NT5C1A NRAS NABP2 PRKAA1 MOB1A DPF1 HDGF NLGN1 ITGA4 DCP1B PRPH MAN1A1 RAN ZNF672 PCDHB5 RASA3 KLF13 KIAA1143 ARHGDIA HUS1 VMP1 DBH CCDC3 PPP2R2B TPR PKN2 PEMT RPS24 COL6A6 TAGLN3 HMGCR FXR2 AP3B2 PUS7L PHC2
Column: 41467_2019_13515_MOESM3_ESM.xlsx-Supplementary_Data_1-Supplementary_Data_1_List_of_genes_significantly_regulated_after_LMO1_knockdown
Caption: To analyze LMO**1**  Supplementary Data 1

Genes (237): SIPA1L2 ID1 SLC35B2 GID4 ZNF217 ITPKB TNFRSF4 APBA2 ADAMTS19 SH3TC1 APOBEC3D H1-6 TRAPPC2 WDR82 CEP128 DTX1 CAMK4 DNAJB6 SIRPG HLA-E PTMA MACF1 GRINA PRELID1 UBE2G2 TENT5C SPAST TRAF3IP2 TUBB3 PTRHD1 SLC40A1 MKRN1 DDIT3 BROX ACTR1A LEPROT TSHR ACVR2B IPPK PXK LARP4 FZD6 MIER2 PCYOX1L GCH1 USP10 HSPB1 IGLL1 CD69 BCAP31 TSPAN17 FLNB CDK4 LIMA1 TBC1D4 TARDBP SLC2A1 TUBB2A NUDT11 DEK GNAI2 VPS26A WBP2 SNTA1 PTMS CA11 SLFN5 GALNT12 RBM28 EIF3J PTK7 RSL24D1 TTC13 RUNX2 TUBG2 IGF1R NSFL1C ATP5MC1 RTN4 H2AC8 LSM12 PDCL GDAP1 DPYD BSPRY PI16 RAB8B PRXL2C STAT5A KDELR2 H3C1 RAB4B YWHAE FOXJ2 IQGAP2 BIRC3 FLNA ABCB6 CIB1 SERPINB8 HNRNPH2 CD84 LSM6 H6PD VAV3 SLK ATP6V0E1 CCDC6 PPP2CB IWS1 GLTP ROGDI CDK8 UBE3C MEX3D MTDH NUCKS1 ATP6V0A1 LAIR1 ALDH1A2 GALNT6 BIN2 RGPD1 ZER1 NT5M DNAJC17 CDS2 CNR2 ARID5B PITX1 ID3 PRP4K LAPTM4A TNRC6C PALD1 PIK3C2A DERA TGFBR2 SEC22C ATP11C ITPK1 GPRIN1 VMA12 ITGA4 ADAMTS1 CNOT7 ARPC4 RPS27L TNFAIP8 SMTN NFYA NUDT4 ENDOD1 SLC35E3 IL7R AMER1 TNFRSF8 SRP68 GZMA SELL PAQR8 STK35 PXDN TMEM128 USP20 ZNF530 BLOC1S6 UBTD2 GPATCH11 TNFSF4 CD28 UBE2K RB1 KIF5B IER3 STRA6 UTP25 ZMAT2 RCSD1 TCP11L1 SUMO3 SMCO4 CCDC25 SNAP23 HES1 PSMD10 ANXA1 TEX19 ATG4D MIDN TM7SF2 TSPAN7 MBNL1 ERLIN1 PNP RAB37 BNIP3L MCM3 KRCC1 ESRRA STYX ABTB3 GNB1 CIAPIN1 RPL29 SLC25A15 RNF168 TAF8 IL17RA WDFY1 AP2S1 VAMP3 NPTN PDE4DIP H2AC16 NIBAN2 TRMT6 HK2 ARAF LANCL1 FYRD1 SERPINF1 CLTC RAB11FIP1 PDIK1L SEPTIN7 NRROS OSCP1 CYB561A3 CHIC2 BTRC TMOD2 TBC1D13 UCP2 NPM1 LRIG1 EXOC4
Column: 41467_2019_13515_MOESM3_ESM.xlsx-Supplementary_Data_1-Unnamed_1
Caption: To analyze LMO**1**  Supplementary Data 1

Genes (56): SPAST MEX3D LSM6 TBC1D4 AP2S1 SIPA1L2 BNIP3L ADAMTS19 BCAP31 ITGA4 SMCO4 RPS27L ATP6V0E1 DEK PXDN WBP2 MTDH CDK8 MKRN1 GNAI2 SLK PSMD10 ITPK1 TMOD2 ATP5MC1 PNP HK2 BLOC1S6 GRINA PTK7 HSPB1 CLTC USP10 NUDT11 VAMP3 ACTR1A STRA6 LSM12 NPM1 NPTN SERPINF1 KDELR2 RSL24D1 PAQR8 TEX19 RAB37 LAPTM4A TUBB2A UBE2K GALNT6 H2AC16 PIK3C2A ID3 PDCL PRELID1 WDFY1
Column: 41467_2019_13515_MOESM3_ESM.xlsx-Supplementary_Data_1-Unnamed_2
Caption: To analyze LMO**1**  Supplementary Data 1

Genes (584): CYB561 LPCAT1 FAM167A TMEM64 TM2D1 PRELID1 ESD LARS1 ARHGDIA PAQR8 ZNF598 SLC25A33 CDKN2C ZNF551 ALG1 BAMBI EML6 DCUN1D1 SOX4 RGS4 PDCD7 XPR1 MAP1B DTD2 EIF4B TMEM209 IL6ST HDLBP CXorf38 FAM117B R3HDM4 EIF4EBP2 RASA3 SDE2 C4orf46 MANEA RPP25 SLC25A24 HBP1 ZNF106 CCDC80 CREBL2 CPD PSMD9 TWIST1 UBE2D4 COPA DYNLT2B PFN1 TMEM50B HIP1 ZNF329 CYFIP2 STMN2 SIK2 HMGCR UBE2Q2 USP33 RASA1 GAP43 KCNQ2 RET CPE COL4A1 SHD AMOTL1 PEX2 VPS26B H2AX RNASEH2C UBE4A ANKRD40 GLUD1 UBE2C JUND YEATS4 SERBP1 HDAC3 CCDC181 KPNA3 HK2 BCAP31 HSD17B11 RNASET2 MRPL41 NEFL CCND1 METTL16 CDK8 SENP2 PMP22 BASP1 ANKRD52 RNF130 CEP55 FKBP4 TBX2 ORC2 HSPD1 PNMA1 KCNH2 APLP2 RBCK1 GATA2 NEDD4 PEF1 ITGAV PSMD10 CPNE2 CDKN3 TRAK2 LAP3 PTPN13 REPS1 B3GALT6 RAN CDK2AP1 PBX2 KDELR2 ORC3 MCM5 MKNK2 POGLUT2 GDE1 STK38L THYN1 DCP2 CDC42SE2 SUMF2 DNASE1 ZC3H12C RPS27L VAMP3 PEBP1 LAMB2 CDC50A TXNDC15 RPL41 STK17B PAK2 PHTF2 PMF1 RTF1 RAB12 VPS36 CPNE3 RNF144A SLC38A2 BTG3 ASPHD1 SPIN1 SNAP25 KIAA1143 USP46 ACTR2 ZNF704 LIN52 CBR4 OSTM1 GPT2 DYNC1H1 HLA-A HUS1 APOO FAM220A ARFGEF1 DTX3 SCCPDH DCAF7 KIF5C NETO2 FXR2 USP13 LAPTM4B ZFYVE16 SLC6A6 SNX7 SESN3 SYAP1 AZIN1 TPR UBE2V2 NME1 FHL1 MTDH BMI1 SUPT4H1 SPAST PRKAA1 STRA6 ID3 ENO1 TMEM167A MGAT4B MPHOSPH9 DIS3 NFE2L3 MFAP2 IER3IP1 SSR3 NEDD9 ABCA3 DNAJC1 ZBED4 PALLD NRAS OXSM SLIT3 MAP2K6 GTF2H3 SRGAP2 AACS PPP1R16B LANCL2 TTC28 ZNF528 COCH TNPO1 BLOC1S6 FPGS MAB21L2 NCBP2 TMEM181 RPL39L RYK GOLGB1 LRRC8B FHIP2A SLK TP53I3 MIEN1 LSM6 CLTC H2AZ1 TPM1 WDR11 SPARC PLXNA2 SKP2 PLCD4 MKRN1 CYB5R1 MXRA7 KREMEN1 MAP2K1 JOSD1 MFAP3 AIP LBH TXNDC12 TM7SF3 AGO2 TPP2 DCTPP1 TRAPPC13 ABHD14A G3BP1 CDKN1A BLOC1S2 RFTN1 FAM169A PHKB NOLC1 TSPAN11 EI24 PIM3 MTMR2 OST4 COMMD10 PLEKHA5 ROCK1 ARL2BP FOXK2 ATRAID SERINC3 RAB7A SEC24D SOAT1 GPC6 PLEKHA6 KIAA0930 OAZ1 NEFH CD9 SAR1A RPS6KA2 TSPAN4 CPVL CALM1 LRRC8D SFXN4 FECH TMEM219 CHST11 VAT1L TFB2M MAPKAPK3 VPS33A PIK3R2 RSL24D1 RAPGEF4 FAM3C TIMCC SLC7A5 CLPB UBFD1 DCP1B ESYT2 DCK ABLIM1 GNG10 PGD PDHA1 UBE2K CTSH G3BP2 JKAMP LSM12 PSMA5 TOM1L1 CABLES2 GREB1 BMPR1A CAMK1D ACSL4 TBC1D4 HSPA9 WRNIP1 COPZ1 ASAP2 SERINC1 FRYL CDH2 DHCR7 SERP1 CAT MOB1A SDC1 FDX2 LMAN1 ARL6IP1 ELMOD2 FAM229B AP2M1 ALDOA CD2AP WDFY1 MCC ZNF426 PEX1 MLEC SLC44A5 YES1 GTF2F1 GALNT10 BBS10 CLIP4 IFIT5 ZNF776 LYN ADAMTS19 TMEM245 PCBD1 REEP5 DUSP10 ELAVL2 TPM4 SCPEP1 CILK1 TGFBR1 SEC22B NAP1L1 KLHL24 SHC3 NUDT11 BAHD1 TOMM34 BOLA3 PRDX6 SLC39A6 KIF21A AKAP12 PXMP2 MICU2 SLC30A7 TMED5 BNIP3L DNLZ PDE10A TCEA2 COL18A1 B3GALNT2 RUFY3 DENND5B CKB ALDOC ISOC1 MID1IP1 ANTXR1 NME3 SLC39A10 PAFAH1B3 CDK5R1 SEC14L1 TCEAL7 PM20D2 OSGIN2 FOXN3 GNA13 IPO8 CZIB SYT1 SHISA5 ITGA1 ITGA4 PSIP1 NBN TMOD2 CTNNAL1 GLCCI1 MFSD1 RAF1 GRPEL2 CTNNB1 MCF2L CDK5 HSDL1 MAML3 ARPC1B MICALL1 GNAI3 RPL22L1 TMX1 VTI1B TCTN3 ATPSCKMT ZNF569 THY1 RMDN3 MRPS18B CSNK1G2 ZCRB1 CUL3 WBP2 RBMS3 MAPK14 PRMT6 LDHA MLF1 BIRC5 ZNRF2 ITCH MRS2 EFCAB14 UFM1 TP53 PKN2 RAC1 GNB4 CAND2 NT5DC1 CAPN2 USP10 TLE3 DHDDS ANKRD46 PSME2 ZCCHC14 MAF1 LIMCH1 ZBED11 TMEM123 CARD9 SCD PEMT SUCO MZT1 DDX21 ADAM9 SLC30A1 AP2B1 LBR ACTB SH3BGRL3 VPS54 ANKRD28 ARHGAP42 MALSU1 BEX2 ARHGAP1 PTK7 ICMT GEM MEAK7 KLF15 HMGB3 C19orf53 MCUR1 HMGN2 PIK3C2A LMO1 RAB3B ACOT7 TMED10 NUDT1 AKAP9 PPIB ATCAY TATDN3 HAND1 ABCD3 ADIPOR1 CBFB TTC5 NSMAF PDCL SMARCD3 SGCB ZC3H15 STAT3 CENPA TNFRSF21 STAT5B BMP7 NCALD SMAD2 UBE2D3 FOXN2 RBFA GPX4 IRAK1 ASCL1 ASAP1 TYW3 FTH1 ANK2 PRSS12 SIKE1 TDG ABCB1 SERPINF1 CHST8 TTC9C SIPA1L2 PXDN RNF145 RIMS3 GNA12 ANKRD13A ADAMTS9 SMARCC2 GGPS1 GALNT11 HOXC4 FNDC3A ADCYAP1R1 NPM1 SLAIN2 ARID3A SIRT1 MYO1C RANGAP1 ECI1 ZNF260 JUN NDC1 KLF13 DIPK1B BLTP2 TMT1A DOK4 LTV1 AHNAK PAPSS1 MAP2 RRAGD ZNF134 C6orf62 TRIM2 MAN1A1 RBM22 FAF1 RND3 GDI2
Column: 41467_2019_13515_MOESM3_ESM.xlsx-Supplementary_Data_1-Unnamed_4
Caption: To analyze LMO**1**  Supplementary Data 1

Genes (9): GATA3 GAPDH PHOX2B LMO1 HAND2 ASCL1 NTRK1 NPY MYCN
Column: 41467_2019_13515_MOESM6_ESM.xlsx-Supplementary_Data_4-Supplementary_Data_4_qRT-PCR_primer_sequences
Caption: the primer specificity. Primer sequences for each individual gene are shown in Supplementary Data **4**  Supplementary Data 4

Genes (451): PDXP COPA WDFY1 FXYD6 GFRA2 SIRT1 SDE2 RNASEH2C N4BP2 CTNNB1 SPOP ICAM2 DIS3 ASCC1 PCBD1 PLXNA2 IL6ST CHRM1 BICD2 LBR TMEM181 CZIB LANCL2 TPM1 OIP5 ARHGEF10L PIAS3 BAMBI POLR3GL FOXN2 CPE ADAMTS19 TLE3 MXRA7 RAP1B BOLA3 CPVL USP40 MFSD1 PPIB NRAS TTLL12 CD9 DUSP11 SLC8A1 SLC39A10 METTL16 BCAS3 DYNC1H1 CGN RFTN1 ORC3 PEBP1 SLC4A8 PXMP2 ZNF354C CBFB LARS1 ZNF644 HAND1 SGCB PNMA1 REPS1 ACTR2 FPGS JKAMP PUS7L ITCH KLHL24 G3BP1 ADAMTS2 SLC30A7 ZNF704 EML6 AMOTL1 SERBP1 PEX2 OXSM SCG3 CHST8 CD2AP HSPD1 DCUN1D1 EBF3 GNAI3 SEC22B STAT5B CYB561 PGD MRPL24 LAMP5 ITGA1 HBP1 RPS24 ZNF776 FMOD TIMCC WDR11 TYW3 PLEKHA6 ID3 ENGASE XPR1 DPP9 TPP2 AMMECR1 HLA-A SLIT3 MARCHF2 ABLIM1 CDC42SE2 SKP2 MRPL41 MCC CHST11 VAT1L TEF RAB12 SPAST EID1 FAM171B PDHX ATRAID DOK4 VPS8 SCD PYGB AP4E1 NEFL TUBB2A MAN1A1 PLD6 SYT4 GRIK3 ZFPM2 ID2 RMDN3 USP46 PNO1 PAPSS1 PPIL1 MFAP3 ASAP1 CUX2 PHC2 SFXN4 MAT2B SRXN1 ZNF598 MID1IP1 LTV1 VPS33A TAF4B RUFY3 ALG1 LIFR SPSB4 HMGN2 DCP1B REEP5 COMMD10 MANEA SESN3 MAP1B SCHIP1 NAGA MCM5 HSD17B11 FAM229B BMPR1A B3GALNT2 RAD54L2 TNPO1 ANK2 VPS72 ADIPOR1 ADAM9 UBFD1 CREG1 MLEC SLC18A2 LIMCH1 ESD RNASET2 COL6A6 STAT3 GFRA1 ABCD3 KCNH2 TRIM23 TMX1 METTL2B STRA6 SOAT1 EFCAB14 DTNBP1 LRRC57 HDAC3 SNAP29 BORA TPR LAPTM4B VDAC3 PDCD7 CDC50A MXD4 CPD SUCO PMF1 RET ARHGAP1 PMP22 SENP2 RAF1 RNF185 PPP1R16B ACTB ABHD14A TATDN3 NBN LRRC8B TM2D1 OST4 PEX1 YARS2 CHST2 ECI1 DTD2 PDZRN3 DTX3 TTC8 NETO2 TGFBR1 DHCR7 CARD9 TAF7 ZFYVE16 DCP2 PRCD BLOC1S2 PPP2R2B EIF4B PRDX6 TMEM135 MCF2L MRS2 MACROH2A2 SHD NBAS GTF2H3 ZCRB1 BMI1 PEMT CUEDC1 PRRT4 IFIT5 PEX26 MRPS27 TTC28 GDE1 ARVCF CHGA SAR1A SUMF2 ZC3H15 BLTP2 HLTF ADCYAP1R1 UBE2Q2 SCCPDH MPHOSPH9 RAN DHRS7 AP2B1 NT5C1A MICU2 TMT1A GALNT6 UBE2D4 LYN SEC24D ZBTB37 YEATS4 ASCL1 GTF2F1 ITGA4 RPL41 MALSU1 KLF13 TMEM50B ZC3H11A RAB2B PHKB CLSTN2 STK17B ELMOD2 GATA2 PIK3R2 DENND5B SMARCC2 DNLZ G3BP2 CLPB HUS1 CYP20A1 DCK SYAP1 SEC31A PKN2 GPC6 GPN3 NT5DC1 SPIN1 GRIA4 TMEM209 RCBTB1 GNPDA1 LIN52 NEDD4 HAX1 SDCBP CPNE2 ZNF664 HTR3A DHODH SAMD11 SIKE1 RNF145 PAK2 PCBD2 YPEL1 ADAMTS17 PRMT6 STK38L SUPT4H1 IARS2 CCDC167 RIMS3 GLUD1 PSMD9 SYT1 PYURF RPL22L1 NCALD ARL2BP FAF1 PTPN13 YBX1 SLC49A4 SLC44A5 KIAA1143 TSTD2 FAM117B LAP3 PLEKHA5 SERINC1 CDC5L TTC7B TSPAN18 YJU2 ZNF880 VSTM2L MTMR2 RAB37 GNG10 DBH GALNT10 TRIM2 SSR3 DNAJC1 COCH TDG RBMS3 GNA13 BLTP1 CAMK1D CC2D2A ATG16L2 CAT GLCE UNC13B MAML3 APLP2 TMEM123 NAP1L1 PRCP TOM1L1 HMGCR ZC3H12C CCDC3 TRAK2 ARL6IP1 ABCA3 GOLGB1 DDX21 TP53I13 ZIK1 RASA1 PRKAA1 SAMM50 NLGN1 LAMB2 RPP25 NME1 VPS36 USP13 AP2M1 SLC8A3 ENO1 TBX2 RGS4 NUP155 ANKRD40 DHDDS TFB2M UNC5B ANKRD28 COMT LTA4H AKAP9 TNS3 PLEKHG5 PAQR8 GALNT11 BMP7 HOXD13 OSGIN2 GAP43 MAP2 CDH2 TMEM219 MAPK14 ZNF569 CHRNB4 EPAS1 SMCO4 LMO1 DPP6 DCAF7 RNF167 HDDC2 CPLANE1 EPHB3 RTF1 THOC7 NUDT1 VTI1B ARHGAP42 TUB AZIN1 EXD2
Column: 41467_2019_13515_MOESM4_ESM.xlsx-Supplementary_Data_2-Supplementary_Data_2_List_of_direct_target_genes
Caption: associated with binding sites for LMO1 and GATA3 proteins with an active histone mark (H3K**2**)  Supplementary Data 2

Genes (631): LSM4 NCR3LG1 SQLE DDX21 TMED1 FBXW8 ZNF253 IGFBPL1 CCDC77 CDK5RAP3 GTF2F2 HPS4 LTA4H OGT ETV5 ANGEL2 BFAR RNH1 SLC39A10 ELP2 ASB13 ADAM12 UBE2G2 EIF2A TMEM258 ABCA3 CEP20 DTD1 TMEM147 METAP1D C8orf88 ZBTB9 HSD17B11 SLC25A26 AMIGO1 LAMA1 SMC1A NTAQ1 GLB1L2 TMCO1 UGCG GTF3C3 NOC3L DIS3 HSPH1 ARHGAP21 EIF2AK4 CLCC1 CCDC25 ZFAND1 CA11 NDC1 CHST8 TMEM192 METTL9 ELAVL2 POGK TBCA STRA6 TMEM106B FSCN1 HSPA13 CCDC43 TRAP1 PDIA4 RUSF1 SUCO TANGO6 THADA ACADM NR2C2AP CHMP1B SYT2 TTLL1 ZNF558 ALDH4A1 MIPEP FRAT2 DGAT2 TARS1 BCL2L13 PPP1R9B ISOC2 CKAP5 VTA1 CBFB SPON1 ZNF420 PTPRG GAN FAM229B FLOT1 CYRIB XRN2 ZNF880 RAB23 UGDH PDE3B LSM5 COQ3 PRPF40A CRY2 FAH PNPO TYW3 DUSP6 ANKRD28 ARHGEF28 MRPL44 TOPBP1 RUVBL1 ATRAID MRPL21 NRAS GSTZ1 ANXA5 PIGK TST CIAO2A IFT38 EIF2D ABCE1 TSG101 CREB3L4 MXI1 VCP ATP7A SKIC8 EPRS1 ZNF320 DNAJC10 DPH5 DENND11 EDEM2 TATDN3 SMARCC1 CACHD1 KLHL30 FAM149B1 REEP5 TTC8 PHKB BBC3 AFAP1L1 PDCL3 OSTC NLN PAPOLA SMIM20 SP3 ZNF675 TRAPPC6A MGAT4B PRTFDC1 PKIA MAOA CCT8 KLF16 BRIX1 ARNT POLR1F ARHGEF12 CUEDC2 AGA ARHGAP19 AS3MT DYNC2H1 ZNF581 SNW1 TRAPPC1 MFN1 STK38L PFAS LHFPL4 ZNF300 TFB2M SLC16A1 MYCN SMCO4 TEAD4 ZYG11A EXOC5 TLX2 CD99L2 GSTO1 C9orf72 CTSF TIMCC PSMD1 RRM1 DLL3 RPS4X GFRA2 NUDCD1 ACBD5 POLE2 NUCLEOLIN SCFD2 PRKX TMC6 MKS1 CD9 CHRM1 SCD MEST NFU1 ENHO CFAP68 UBXN2A PCBP4 LARP7 PRSS3 CLSTN1 RAMP2 RND3 ASTN2 HSP90AA1 GLCE AAGAB COPG2 NT5DC3 SLC30A9 THNSL1 SPATA24 PIR NAA15 TSR1 FAM216A CBLN1 TCEA1 AURKAIP1 LETM1 ETFB STAG1 COASY COMMD8 FMNL2 PAFAH1B2 HMGCS1 TAPBP THEM4 CTSL METAP2 ITGA4 NES ZNF24 LTV1 TP53I13 SLC26A2 RHOBTB1 LIG3 EMC8 KIAA0319L MCCC1 AHNAK CNRIP1 BTBD1 HAUS6 WDR43 RPF2 SAMD11 NIT2 DCAF4 CCT4 MICU2 PIGH MSANTD4 ODC1 PAAF1 PIP4K2C CCNE2 RRP9 COQ7 NT5DC1 ADAMTS3 MTFMT HDDC3 TRIM55 SPR SNAPC1 AGPAT5 UHMK1 CD55 G3BP1 MYL12B TSPAN31 PLGRKT PARP1 KLHDC10 TAF4B HADHA OSGIN2 DPH2 ZNF329 EME1 SPSB4 SLU7 MAK16 DNAJB9 MIX23 SNRNP40 LAP3 TXNRD3 LGMN RPSA TFRC ATP6V0A2 GOLM1 DYRK1B CMSS1 AGGF1 PCGF1 GNG10 METTL1 SLC25A23 HPRT1 EDEM3 NDUFA13 GALNT6 HSPA8 UBE2L6 PPM1D RXYLT1 IMPACT METTL2A SOX11 AKR1B1 HSP90B1 GPC2 MCM10 EXOSC5 CISD2 CTNNAL1 TRAPPC11 ANXA2 CCDC167 GMFB SPCS3 ILF2 DBI RBM23 DPP7 GLA HPS5 WDR89 TAGLN2 TIMM17A ZNF766 PROS1 NIFK MACROD1 CPE NT5C3A TMEM65 FAM163B EXOC2 MTARC1 NDUFB5 RPUSD4 STRADB CAPNS1 VDAC1 DPM3 POMGNT1 RFTN1 ID3 TMOD2 CLGN ZBTB33 PLD6 ABRACL DHFR CDC26 USO1 GNL3 LAMB1 SCO1 DNAJC14 FADS1 HSPA9 MYL12A MMP11 UTP15 GPAM AFG3L2 NDUFS2 CKS1B ESF1 MPDU1 ADPGK TOR1A NDUFA7 SPRYD4 USP47 TMEM98 C5orf15 NIPSNAP1 RET PODXL TMED10 GSTA4 WDR36 CHEK1 UBE2Q1 TPM3 KIF1C GHDC TTL APRT CDH2 IFT172 CAD NUP37 MRS2 CAMK1D SSR1 PES1 HSD17B4 MRPS10 P4HA1 ZNF736 MRPL3 CC2D2A SIRT1 THUMPD3 ABHD2 NREP STMN1 RPL39L WARS2 RELL1 MRPL15 NUP210 ASCL1 FBXL14 PPP3CA DERA MEGF8 UBA52 KCTD20 P2RX3 PAN2 APH1A TSN ADISSP ABCB10 PCOLCE2 SEC11A MDFI CPVL PTPN13 FKBP9 TEX19 PSMB7 EXOC1 RPP40 PIGW RAB37 ACY1 HAGHL DECR1 TRIM44 NAMPT HTR3A PSEN2 ITGA1 LACTB2 ELP6 YWHAE WDR12 EML5 PTP4A2 MTIF2 YIPF6 NUDT12 RABEP1 GGH GTF2H3 HDHD2 CIRBP LMNB2 PRCD SENP2 HES6 PI4K2B RNF141 B4GALT3 PEX1 CTSH WDR54 MRPS18B THOC6 MRPL48 PYGB EFNA3 PLAA SENP3 OPN3 LANCL2 TIPRL PRCP MMD CWC15 RNASEH1 SUMF2 NOP16 ACTR2 LMAN1 AKR7A2 COQ5 RTCA CDC25A AKR1E2 FKBP4 PPP1R15B DHRS7 TAX1BP3 COPZ1 EML6 AGTRAP RNF187 CRY1 SLC6A15 PRDX4 NR1D2 CRELD1 ARF6 RPL22L1 TATDN1 RWDD2B PCBP2 SEC22C EMG1 MRPS9 NAP1L1 PSAP RALB PRELID2 TBX3 HSBP1 RNF6 BCKDHA KIFAP3 LSG1 PIK3IP1 FAM177A1 FEZ2 DUS3L NDUFB6 DARS2 MFSD1 SLC18A2 CHPT1 YBEY RPS21 BRCC3 UNG KIF3B PDCD4 TCTN3 SNX12 EIF3M BLOC1S2 PNO1 SEC23A EIF2AK1 HADH FOXRED2 SKA2 METTL2B ACTG1 TXNRD1 PPP6R2 DCAF13 PEX2 ZNF714 SLC25A24 GALNT10 PBK OSGEPL1 GRIA4 APLP1 GPANK1 NELL2 EIF3D ZNF664 IDH1 UTP20 NIP7 E2F5 VPS54 COX5B ATL3 TOP1MT RRP12 HPDL SCG2 BCR TMEM209 ABCG1 IFT57 CDK16 OSBPL1A ZNF256 RAB5C CDC6 BLOC1S1 VMA21 HBS1L TMTC4 RARS1 ALG5 ATG16L2 TBX2 RCN3 TSPAN13 MAP3K1 P4HA2 TRAM1 NDUFB1 HAUS4 GNB1 PGD TMEM33 PSMB10 JAGN1 NECAP1 SUCLG2 ZNF426 FECH SPTBN1
Column: 41467_2019_13515_MOESM4_ESM.xlsx-Supplementary_Data_2-Unnamed_1
Caption: associated with binding sites for LMO1 and GATA3 proteins with an active histone mark (H3K**2**)  Supplementary Data 2

Genes (85): SPSB4 TIMCC OSGIN2 FAM229B CD9 GRIA4 PEX1 ZNF664 PNO1 PTPN13 TTC8 RAB37 EML6 TP53I13 RFTN1 GLCE TMEM209 CPE BLOC1S2 PGD CBFB ANKRD28 ASCL1 CC2D2A GTF2H3 MFSD1 CCDC167 ATRAID HSD17B11 ITGA4 PYGB SENP2 ZNF880 REEP5 SUCO ACTR2 SLC39A10 PEX2 PHKB PRCP LAP3 GALNT6 LANCL2 TYW3 DIS3 GALNT10 RET DDX21 GFRA2 NRAS PLD6 MICU2 CDH2 CHRM1 ABCA3 TATDN3 SMCO4 SAMD11 PRCD LTA4H MRS2 STK38L CAMK1D HTR3A METTL2B ID3 ATG16L2 TFB2M G3BP1 NAP1L1 DHRS7 RPL22L1 ITGA1 CPVL NT5DC1 LTV1 STRA6 SIRT1 CHST8 TBX2 SCD SUMF2 TAF4B GNG10 SLC18A2
Column: 41467_2019_13515_MOESM4_ESM.xlsx-Supplementary_Data_2-Unnamed_2
Caption: associated with binding sites for LMO1 and GATA3 proteins with an active histone mark (H3K**2**)  Supplementary Data 2

Paper: PMC6901540
